Source: Rummagene, which extracts columns of genes from supplementary tables. Genes are given as human symbols even where the study used another organism, and not in the table's order.

Genes (10): ABCB1 BAX BCL2 CASP3 CASP9 CYP3A4 MAPK1 MAPK3 PARP1 TP53
Column: APJCP-25-3447.nxml-Table_3-Genes

Paper: PMC11711331
